Paper: PMC11070789
Gene lists read by software from the paper's tables and supplementary files (Rummagene). Names were converted to human gene symbols, whatever the organism studied; row order is not kept.

Column: fphar-15-1398419.nxml-TABLE_2-Mechanism_of_resistance
Genes (5): ERBB2, KRAS, BRAF, NRAS, MET
